Paper: PMC6544542
Gene lists read by software from the paper's tables and supplementary files (Rummagene). Names were converted to human gene symbols, whatever the organism studied; row order is not kept.

Column: emss-78982.nxml--Unnamed_7
Genes (9): BDNF, NPPA, IGF2, DRD2, OXTR, SNCA, SLC1A2, GRP, POMC
